Paper: PMC11943366
Gene lists read by software from the paper's tables and supplementary files (Rummagene). Names were converted to human gene symbols, whatever the organism studied; row order is not kept.

Column: jfb-16-00092.nxml-Table_1-Gene_Name
Genes (50): AGFG1 AGFG2 ECM1 EGF EGFL6 EGFLAM EGFR FGF2 FGFBP1 FGFR1OP2 GFAP GFER GFOD2 GFPT1 GFRA1 GFUS HDGF HDGFL2 HDGFL3 HGF HGFAC IGF1 IGF2 IGF2BP1 IGF2BP2 IGF2BP3 IGF2R IGFALS IGFBP1 IGFBP2 IGFBP3 IGFBP4 IGFBP5 IGFBP6 IGFBP7 IGFL1 MEGF8 MYDGF OGFR PDGFA PDGFC PDGFD PDGFRA PDGFRB PGF PTGFRN TGFB1I1 TGFB2 TGFBI VEGFC
